Paper: PMC2693143
Source: Rummagene, which extracts columns of genes from supplementary tables. Genes are given as human symbols even where the study used another organism, and not in the table's order.

Column: 1471-2164-10-244.nxml--Nodes
Caption: this model with transcriptomic data obtained from the feeding-to-fasting transition in the chicken liver [**1**]  Transcriptomic results from feeding-to-fasting transition in chicken liverSREBF1NR1H3ACACAFADS1FADS2ACLYFASNPPARASCD
Genes (9): NR1H3, SCD, PPARA, FASN, FADS2, ACACA, SREBF1, ACLY, FADS1
